Paper: PMC12151635
Source: Rummagene, which extracts columns of genes from supplementary tables. Genes are given as human symbols even where the study used another organism, and not in the table's order.

Column: jrd-71-154-s001.pdf-0-Antibody
Genes (6): PAPOLB PABPC1 PIWIL1 PAIP2 PAIP1 PRM2
